Paper: PMC11345569 (part 2 of 2)
Source: Rummagene, which extracts columns of genes from supplementary tables. Genes are given as human symbols even where the study used another organism, and not in the table's order.

Column: mmc5.xlsx-Sheet1-Unnamed_7
Genes (210): ABCA12, ABCG2, ACTBL2, ADAMTSL3, ADCYAP1R1, ADRA1B, AGTR1, AKAP9, ANAPC7, ANKS1B, ANXA6, ARHGAP10, ARHGAP6, ARL8B, ARRDC1, ASTN2, ATP5PO, ATRN, B3GALT2, BBC3, BCOR, BDKRB1, BRAP, BUB1B, C8A, CAMK2B, CASC3, CBX4, CCDC90B, CCP110, CD5, CDK15, CELSR3, CEP76, CFL2, CHERP, CKAP2L, CMPK1, COL4A2, CPO, CPXCR1, CSHL1, CUEDC1, CYP51A1, DAGLB, DARS1, DENND5A, DICER1, DLC1, DMD, DOK5, DRD5, DUSP21, ECI2, ECT2L, EIF1B, EIF3F, ELOVL6, ENPP5, EPS15L1, ESD, FABP1, FAM3B, FARP1, FAT4, FBXO42, FERMT1, FHIP1A, FN3K, FNDC1, FRRS1, GAD2, GATA5, GCH1, GJA8, GJD4, GLIS3, GPATCH3, GPBAR1, GRIA2, GRIP1, HADH, HAUS1, HIF1A, HNF1B, HNRNPLL, HSPA1B, HTR1B, IFNE, IL1RAPL2, IMMT, INSL6, INSR, ITCH, KCNA1, KCNK12, KCTD4, KIF11, KLF5, LAMA2, LANCL1, LGI2, LINGO1, LPL, LSP1, LXN, MAML2, MAPKAP1, MATN3, MEIS2, MEP1B, MKLN1, MMRN1, MORC3, MRPL44, MTUS2, MYCBP, MYO15B, NAP1L3, NDUFA10, NDUFA9, NFIB, NGF, NOSIP, NSUN6, NUDT2, OGN, OSGEPL1, PANK1, PAPPA2, PARD3B, PCDH9, PDGFB, PEAK3, PHTF1, PICALM, PLB1, PLXNA1, PMFBP1, PNMA8A, PPIG, PPM1B, PRKAR2B, PROM1, PRSS23, PTH2R, QPCT, RAB30, RAMP1, RARB, RBM15B, RBMY1A1, RHOH, RIMKLA, ROR1, RP1, RPRD1B, SAP30, SASS6, SCEL, SEC16B, SERPINE2, SERPINF1, SH3PXD2B, SI, SKP1, SLC24A3, SLC31A1, SLC45A4, SLITRK1, SMKR1, SNRK, SORBS1, SOS2, SOX3, SPTBN1, SQLE, ST8SIA1, STOML1, STOX2, SYNPO, TATDN1, TCTN3, THBS2, THOC7, TLN2, TMEM177, TMEM38B, TNFRSF19, TOR3A, TRA, TRDN, TRPM8, TSHZ3, TSPAN11, TUFM, TYW5, UBTD2, USP38, USP39, VKORC1L1, VWF, WDR19, WWTR1, ZBTB16, ZDHHC13, ZFAT, ZMYND11, ZNF438, ZNRF2

Column: mmc5.xlsx-Sheet1-Unnamed_8
Genes (209): ABCA13, ABHD3, ACTC1, ADCY7, ADD3, AEBP2, AGO2, AHRR, AKR1D1, ANO1, ANXA8, ARHGAP11A, ARHGAP8, ARMC1, ARRDC5, ASXL3, ATP6V0E1, ATRX, B3GNT2, BBS4, BDH1, BLCAP, BRD3, C1D, C9, CAMK2D, CASP8, CAVIN2, CBX5, CCDC91, CD6, CDK5R1, CENPK, CERK, CHGA, CHRDL1, CKAP4, CMTM7, CNOT11, COL4A5, CPPED1, CR2, CSPG4, CUX1, CYP7B1, DBT, DCAF4, DENND5B, DIO3, DLG1, DMRT1, DONSON, DSC1, DUSP26, EDIL3, EIF3J, ENC1, ENPP6, ERCC3, ESF1, FABP2, FAM177A1, FASLG, FBXL17, FBXW8, FN3KRP, FNIP1, FSHB, GADD45B, GATAD1, GDAP2, GJC1, GLRA3, GNG4, GPBP1, GPC1, GRIN2B, GRIP2, HAO1, HCLS1, HEBP2, HIPK2, HNRNPAB, HOOK1, HSPA4, HTR1E, IFRD1, IL20, IMPG2, INTS10, ITGA5, KCNA4, KCNK15, KDM2B, KIF1B, KLF6, LAMB3, LANCL2, LHFPL6, LIPC, LMO2, LPP, LTA4H, MAML3, MAPKAPK5, MATN4, MERTK, METTL18, MKX, MNS1, MOS, MRPS23, MTX2, MYL1, MYO16, NAP1L4, NDUFAF1, NDUFAF5, NFKB1, NHLRC1, NME8, NPAS3, NSUN7, NUDT3, OGT, OSGIN2, PAPSS1, PARVA, PCM1, PDGFD, PECR, PHYHIPL, PIGC, PLCB1, PMCH, PNPO, PPARA, PPM1L, PPP1R13B, PRKCA, PRRG1, PRSS27, PTMA, RAB14, RAB31, RANBP3L, RASGEF1B, RBM47, RBPJL, RHPN2, RIMS1, ROR2, RP1L1, RPS14, SATB1, SC5D, SEC61B, SERPINE3, SERPINI1, SH3RF3, SIAH1, SLA, SLC25A11, SLC32A1, SLC4A10, SLITRK6, SMLR1, SNTA1, SORBS2, SOX4, SPTLC1, SRD5A2, ST8SIA2, STRBP, STX7, SYNPO2, TASP1, TBC1D12, TCTA, TEC, TENT2, TENT5A, THEMIS, THSD7B, TLR4, TMEM184C, TMEM40, TNFRSF4, TNFRSF9, TOX2, TREML1, TSC1, TSPAN3, TTC17, TULP2, UBAC2, UFC1, USP40, USP54, WASF2, WDR37, XBP1, ZBTB20, ZC2HC1A, ZDHHC23, ZFHX3, ZMYND8, ZNF536, ZNRF3

Column: mmc5.xlsx-Sheet1-Unnamed_9
Genes (205): ABCB10, ABLIM1, ACTN1, ADGRD1, AGAP1, AK3, ANGPT2, AP1S3, ARHGAP12, ARHGEF10L, ARMC2, ASB11, ATF6, ATP6V0E2, ATXN7, B4GALT4, BBS9, BEND5, BRD7, CABIN1, CADM1, CAMTA1, CASQ2, CCAR1, CCKAR, CCN1, CCT2, CD69, CDK5RAP1, CENPQ, CES4A, CFAP251, CHORDC1, CIMIP2B, CLDN18, CLEC3B, CNGA2, CNOT4, COL4A6, CRB1, CRBN, CSPG5, CWC27, DBX1, DCP1A, DES, DLG2, DMRT2, DOT1L, DTNB, DUSP4, EDN1, EIF2S2, EIF4E2, ENPP3, ENTPD1, ERCC4, ESX1, FABP5, FAM193A, FAT1, FBXO7, FEM1B, FEZ1, FNIP2, FSIP1, GADD45G, GBA3, GDI2, GKAP1, GLRX, GPBP1L1, GPC6, GPHB5, GRM1, GRM3, H2AC4, HAP1, HCRTR2, HOMER3, HORMAD2, HSPB1, HUS1, IFT81, IL27RA, INIP, IPCEF1, IPO8, ITGA7, KCNA5, KCNK4, KDM4B, KIF6, KLF9, KMT2A, LAMC1, LAP3, LHFPL2, LIPI, LMO3, LPXN, LTBP1, LY96, MAN2A2, MB, MET, METTL21A, METTL27, MPHOSPH10, MPPED2, MRPS27, MUC13, MYL10, MYO18A, NAP1L5, NDUFB3, NDUFB5, NFKBIZ, NHLRC3, NMRK1, NPAS4, NT5C1B, NUMB, OIT3, OTOL1, PAPLN, PAQR9, PAX3, PCMTD1, PDIA3, PEDS1, PEG10, PI16, PIK3R3, PLCE1, PMEPA1, PNRC1, PPARGC1A, PPP1R1C, PRKCH, PRSS48, PRTG, PTP4A2, RAB17, RAB3IP, RAP2A, RBBP8, RBMS3, RCAN2, RIC8B, RIN2, RORA, RPE, RPS20, SBNO2, SCAF8, SELP, SEMA3D, SERPING1, SEZ6L, SHB, SIAH3, SLC12A2, SLC25A12, SLC34A2, SLC4A1AP, SLPI, SMNDC1, SNTB1, SOX18, SOX5, SOX9, SPX, SRGAP3, ST8SIA6, STX8, SULT2B1, SYNPO2L, TBC1D1, TBCEL, TDRD3, TENT5C, TGFBR2, THNSL1, TIAM1, TLR5, TMEM44, TNFSF11, TNFSF13B, TPBG, TRHDE, TSHB, TSPAN9, TTC39B, TUSC1, UBAP1, UFM1, USP47, VAMP2, XCL1, ZBTB34, ZER1, ZFHX4, ZNF618, ZPLD1

Column: mmc5.xlsx-Sheet1-Unnamed_10
Genes (207): ABCC1, ACBD5, ACTR3, ADGRG2, AFF1, AGK, AKAP12, AKT2, ANGPTL2, AP1S2, AP3B1, ARHGAP23, ARHGEF7, ASB14, ATG13, ATP6V1B2, ATXN7L1, B4GALT5, BABAM2, BBX, BFSP2, BLNK, C1QTNF9, CABP7, CAPN13, CASD1, CASR, CAVIN4, CCBE1, CCL7, CCT8, CD93, CDKAL1, CEP126, CFH, CHRM5, CLDN4, CLIP4, CNKSR3, CNTD1, COL5A2, COLGALT2, CRB2, CREB3L1, CSRNP1, CXADR, CYSLTR2, DCAF5, DCTD, DGKD, DLGAP2, DLX4, DMRTB1, DPH3, DTX3L, DUSP5, EDN2, EIF3H, EIF4ENIF1, ERBB4, ERCC6L2, ETAA1, FAF1, FAM168A, FBLIM1, FEZ2, FGD3, FGF14, FNDC3B, FOLR2, FSTL1, GALK2, GCFC2, GDNF, GKN2, GOLGA8A, GPC2, GPR21, GRSF1, GRXCR1, H2AC8, HACD4, HAS2, HECW1, HOXA1, HOXA11, HSPB2, ID2, IFNLR1, IGDCC3, INPP4A, IRX3, ITGA8, KCNC2, KCNK9, KLHDC2, KLHL21, KLHL27, LAMC2, LARP1B, LIPN, LMBRD1, LMO7, LRGUK, LTN1, LYPD6B, MANBA, MARCKS, MBD2, METAP2, METTL4, MLPH, MRPS30, MSC, MYLK3, MYO1B, NARS1, NDUFB6, NDUFV3, NKAIN2, NLN, NOG, NT5C2, NUP107, ODAD2, OLFM1, OTOS, PARD3, PARVG, PCDH20, PCOLCE2, PDPK1, PELI2, PIGQ, PIK3R5, PLCG1, PMPCB, POC1B, PPFIBP1, PPP1R12B, PPP1R21, PRKD1, PSCA, RAB18, RAB41, RAP2B, RBFOX1, RBPMS2, RCC2, RILPL2, RLBP1, ROS1, RPF1, RPS29, SCAMP1, SCAPER, SEMA3A, SEMA6D, SERPINH1, SFR1, SHB, SINHCAF, SLC12A7, SLC25A24, SLC35A1, SLC4A3, SMAD1, SMOC1, SNTB2, SP2, SPAM1, SPATA6, SRI, STAC, STXBP5L, SUPT20H, SYT10, TAFA2, TBC1D10B, TBL1X, TEAD1, THOC6, THRB, TIGAR, TM4SF1, TMEM200C, TNFSF18, TNNI3K, TPD52, TSHZ2, TSPYL5, TTC7B, TWIST2, UBE2D3, UGCG, USP53, VASH2, VMP1, WDFY1, WIPI1, XDH, ZBTB43, ZFAND1, ZFP90, ZNF106, ZNF654, ZRANB3

Column: mmc5.xlsx-Sheet1-Unnamed_11
Genes (206): ABHD2, ACER2, ACVR2A, ADGRA3, ADGRG7, AGPAT3, AGPAT5, ALAD, ALDH1A1, AP3D1, AP3M2, ARHGAP26, ARMC9, ARNT2, ASB15, ATG16L1, ATP6V1C1, AUTS2, BACE2, BHLHE40, BMP2K, BRI3, C1R, CABYR, CAPN2, CAST, CASZ1, CD163, CDKL3, CEP162, CGNL1, CHST2, CLDN6, CLSTN1, CNNM3, CNTFR, COL6A3, CREB1, CREBL2, CSRP1, CXCL1, CYTH3, DCAKD, DCUN1D3, DGUOK, DLX6, DNAH12, DPH5, DUSP6, EDNRB, EEIG2, EIF4E3, ELF2, EPHA1, ERICH3, ETNK1, ETS2, FAM174B, FAM50B, FBLN7, FGD4, FGF10, FGFR2, FOS, FOXF2, FTMT, GALM, GCG, GDPD4, GLG1, GPC5, GPR65, GSDMA, GSDMC, H2BC3, HAS3, HELZ, HOXB1, HOXB3, HSPB3, IDNK, IGDCC4, IL6, INTS7, IQCJ-SCHIP1, ITGAV, ITGBL1, KCNC4, KCNS2, KHDRBS3, KLHL24, KLHL26, LAMC2, LARP4B, LITAF, LNPEP, LNPK, LRPPRC, LY6E, LYPLA2, MAP2K3, MARCKSL1, METRN, METTL9, MMADHC, MPP7, MSI2, MSL2, MUSK, MYO3B, MYO6, NARS2, NDUFB9, NECAB1, NKD2, NMNAT2, NMNAT3, NOP58, NPNT, NTN1, NUP42, OLFM3, OR5AP2, OTUD1, PARD6B, PASD1, PCGF5, PCP4L1, PDSS1, PEX12, PIEZO2, PIK3R6, PLCL1, PODXL2, PPM1H, PPP1R3D, PPP1R3F, PRKRIP1, PSAT1, PSIP1, PTPRD, RAB20, RAB43, RAPGEF1, RBFOX2, RBSN, RCL1, RIMBP2, RND3, RPGR, RPS6KA5, SARAF, SCCPDH, SCN11A, SEMA4A, SERTAD2, SERTAD4, SFT2D2, SHCBP1, SKI, SLC12A8, SLC25A26, SLC25A51, SLC35D4, SLC35E3, SLC4A4, SMAD2, SMOX, SNTN, SPAG17, SPATA13, SPEN, SRP14, SRPK1, STAC2, SUB1, SULT4A1, SYT13, TAFA5, TBC1D16, TBX19, TEAD4, THRSP, TJP1, TLE1, TM4SF4, TNFSF8, TNNT3, TPD52L1, TRIB1, TSPAN13, TSTD2, TTLL7, TXN2, UBE2L3, USP6NL, VCAM1, VMA22, WDR11, WNT3A, XIRP1, ZBTB44, ZFAND4, ZFP14, ZNF704, ZSWIM4

Column: mmc5.xlsx-Sheet1-Unnamed_12
Genes (207): ABHD5, ACKR4, ADAM10, ADGRG6, ADHFE1, AGPAT4, AGR3, ALDH18A1, ALDH1B1, ANKAR, AP3S1, AP4B1, ARHGEF10, ASAH1, ASCL1, ATG16L2, ATP6V1G3, BACH1, BID, BMAL1, BMP3, BSN, CACNA1A, CAPN3, CAV3, CCDC110, CCNH, CD200, CDADC1, CDKN2A, CEP170, CHCHD1, CHST9, CLEC10A, CMTM6, CNNM4, CNTLN, COL8A1, CREB3, CREM, CSTF2T, CXCL12, CYYR1, DCBLD2, DCSTAMP, DCUN1D5, DHRS11, DMBX1, DMRTA2, DNAH5, DPY19L2, DUSP28, DUSP8, EED, EIF4G2, ELFN1, EPHA10, ERN1, ETV1, EVC2, FAM217B, FBN1, FGF12, FGF20, FGGY, FOSB, FRG1, FTO, GALNT3, GCLM, GFI1, GLIPR2, GLUD1, GPD1L, GRAMD2B, GSE1, GSG1L2, HAUS6, HEMGN, HOXB7, HOXC13, HSPB7, IFI27L2, IGF2BP2, IL6ST, IP6K1, IQGAP1, ITGB3, ITPR1, KCNH8, KCTD1, KIF13A, KLHL25, KLHL29, LARGE1, LAT2, LLGL1, LNX1, LPCAT1, LRRC14B, LY75, LYRM4, MAP2K6, MASP2, MCC, METRNL, MGAT5B, MMP16, MPPE1, MSN, MTUS1, MUSTN1, MYOCD, MYRFL, NAT10, NEBL, NEIL2, NKRF, NMS, NOTCH2, NPR3, NTNG1, NXN, NXPE3, OLFML2B, ORC1, OTUD4, OTULIN, PARD6G, PAXIP1, PCSK9, PDHX, PDZD2, PEX14, PIK3C3, PIPOX, PLCL2, PNISR, POLQ, PPP1R9A, PPP2R2C, PPP2R5E, PSMD14, PSME4, PTPRG, RAB27B, RAB5A, RAPGEF5, RBPJ, RC3H2, RCN3, RIMS2, RNF144B, RPAP2, RREB1, SCFD2, SCN1A, SEMA6A, SESTD1, SFI1, SFTPA1, SKIDA1, SLC14A1, SLC26A7, SLC35F2, SLC4A8, SLF2, SMAD3, SMTNL2, SNX10, SPATA4, SPATA7, SRGAP2, SRPX, SRRM3, STAG1, SUCLG2, SUN1, SYT2, TBC1D2, TBX2, TEKT3, THSD4, TKT, TMEFF2, TMEM255B, TMEM67, TNIK, TOR1AIP1, TPH2, TRIB2, TSPAN18, TULP4, TXNDC11, UBTF, UMPS, UST, VDAC3, WDR25, WNT5B, XKR9, YJU2B, ZBTB7C, ZFC3H1, ZNF148, ZNF800, ZSWIM6

Column: mmc5.xlsx-Sheet1-Unnamed_13
Genes (199): ABL2, ADAM12, ADIPOR2, ALDH1A2, ALDH1L1, ANKRD1, AP4E1, APBA1, ARHGEF12, ARPC2, ASB5, ASF1A, ATG4A, ATP8B1, AVL9, BACH2, BIN1, BOLL, BSND, CACNA1B, CAPN9, CARMIL1, CBLL1, CCDC141, CCL4, CCNL1, CD200R1, CDC42, CEP250, CGAS, CHD2, CIB2, CLEC16A, CNOT6L, CNTN6, COBLL1, COLEC10, CREB3L2, CRTC1, DCLK2, DDI2, DHRS7, DNAAF5, DOCK10, DPYD, DZIP1, EEF1A1, EIF4G3, ELMO1, ENTREP1, EPHA4, ESRRB, ETNPPL, EVI5, EVL, FAM107B, FAM240A, FBXL16, FGF16, FGF7, FHL3, FOSL2, FRY, FURIN, GALNT4, GCNA, GFI1B, GLP2R, GPM6A, GPR135, GRHL3, GSK3B, GSTA3, HCCS, HENMT1, HOXC12, HOXD10, HTR2A, IGFBP4, IL7, IRF2, ITGA11, ITGB6, IVNS1ABP, KCNH8, KCTD12, KIF20B, KLHL31, KLHL32, LAS1L, LLPH, LOXHD1, LPIN1, LYN, LZIC, MAP3K7, MCHR1, METTL15, MGST2, MIA2, MNAT1, MSR1, MX1, MYH10, MYOF, MYT1L, NAV1, NECAP1, NEK10, NKX2-3, NOVA1, NOX3, NPSR1, NUAK1, NXPE4, NXPH3, OSBPL11, OVOL2, PCDH19, PDC, PDP1, PDZRN3, PEX26, PIK3R4, PISD, PLD6, PNLDC1, POLR1A, PPP2CA, PPP2R3B, PRICKLE1, PRKN, PSTPIP2, PTDSS2, PTPRK, RAB32, RAB8A, RAPGEF6, RC3H1, RCAN3, RDH10, RIPK1, RNF150, RPE65, RPS6KA6, SCG2, SCN2A, SENP2, SETBP1, SFXN4, SGCD, SHISA2, SKOR1, SLC14A2, SLC2A2, SLC35G1, SLC5A7, SMAD7, SMURF1, SNX16, SPATS2, SPECC1L, SRSF10, SRSF3, SSPN, STAM, SULF1, SVOPL, SYT6, TBC1D22A, TBX3, TES, THSD7A, TLK2, TMCO5A, TMEM132B, TMEM26, TMEM87B, TNIP1, TP53I3, TPK1, TRIM32, TSPAN4, TTC12, TXNL1, UBA2, UBXN2A, UNC5C, UTP20, VGLL1, WDR35, WNT6, XPO4, XTBD1, ZBTB14, ZC3H15, ZFP64, ZNF827, ZWINT

Column: mmc5.xlsx-Sheet1-Unnamed_14
Genes (199): ABR, ABTB3, ACR, ADAMTS1, ADGRB2, ADNP2, AHCTF1, AIG1, ALDH8A1, ALMS1, ANKRD13B, APC, API5, ARHGEF26, ARPP21, ASIC1, ATF3, ATG4C, AXDND1, BIRC5, BLOC1S6, BRINP2, C22orf39, CAB39L, CACNA2D1, CAPZA2, CCDC102B, CCNY, CCNYL1, CCSER1, CD226, CDC42BPA, CDNF, CEP83, CHD7, CKAP2, CLEC2D, CLXN, CNR1, COBL, COL21A1, COMMD10, CREB5, CSDC2, CTDSP2, CXCR3, DCN, DDRGK1, DHX15, DNAH11, DNAJB5, DOCK4, DPYS, DYNC1I1, E2F3, ELAC2, ELOVL4, EPHA7, ETV4, EVX1, EVX2, FBXL18, FGF23, FGFR1, FNDC3A, FOXA2, FRYL, GALNT7, GCNT3, GFOD1, GLRA1, GPR132, GPR142, GRIA3, GSTA4, GSX1, H3C3, HCN1, HEPACAM2, HOXC8, HOXD11, HTR2B, IGHMBP2, IMMP2L, IRF2BP2, ITGA6, ITLN1, JAK1, KCNJ11, KCTD18, KIF26B, KLHL4, KLHL41, LBH, LBX1, LMAN1, LPAR1, LRRC30, LRRFIP1, LYPD1, MADD, MAPK10, MB21D2, MCM6, MIA2, MLF2, MOCS1, MSRA, MXRA7, MYLK4, MYOG, N4BP2L1, NBEA, NEDD1, NEK4, NLRP2, NOX4, NPS, NPVF, NTMT2, NUCB1, NXT2, OSBPL9, OXCT1, PARM1, PCDHA4, PDCL3, PDZRN4, PEX3, PGPEP1L, PIP5K1B, PITPNM2, PNLIP, POFUT3, POLR3K, PPP2R1B, PPP4R4, PRL, PTAFR, PTGER3, PTPRM, RAB39B, RAD21L1, RAPSN, RCAN1, RCC1L, RDH14, RIPPLY2, RNF167, RPF2, RPS7, RSU1, SCGN, SCN3A, SEPSECS, SETD4, SGCE, SGCG, SHLD2, SHOX2, SKP1, SLC16A1, SLC30A4, SLC38A1, SLC5A8, SMARCAL1, SMURF2, SNX18, SPATS2L, SRSF12, SSTR5, ST18, STAMBP, SULT1C2, SYCP3, SYTL2, TANGO6, TBC1D5, TESK2, THY1, TMEM132C, TMEM263, TMIGD1, TNIP3, TP63, TPM1, TRIM33, TTC21B, TXNRD2, UBXN2B, UNK, UPP1, UTP6, VIP, WDR36, WNT9B, XRCC4, ZC3H18, ZFPM2

Column: mmc5.xlsx-Sheet1-Unnamed_15
Genes (204): ABRA, ACSL4, ADAMTS16, ADGRB3, ADRA1D, AHR, ALKBH8, ALX4, ANKRD16, APOH, ARHGEF3, ARRDC4, ASPA, ATG5, ATIC, B3GLCT, BLM, BPNT2, BRCA1, BRINP3, BTBD16, CACNA1C, CACNB2, CCDC12, CCDC39, CCN2, CCR2, CCR3, CCSER2, CD24, CDC42EP3, CDRT4, CEP85, CHI3L1, CLASP1, CLEC2L, CNST, COL12A1, COL22A1, COMMD9, CRH, CTBP1, CXCR4, CYRIA, DCP2, DDX28, DHX30, DNAJB6, DPH6, DPP4, DPYSL3, DYNC2H1, ECHDC1, EFHC1, ELAVL2, ELOVL7, EPHB2, EXOC2, EXOG, EYA1, FAM110B, FBXL2, FGF5, FHL2, FOXD3, FOXN4, FSHR, FUT9, GALNT15, GCNT7, GGCX, GLRB, GPR146, GPR155, GRM7, GSTCD, GTF2A2, H3C4, HDAC5, HES1, HOXD12, HPCAL1, HTR7, IGBP1, IGSF10, IRGM, ITPKA, ITPR2, KALRN, KCNJ12, KCTD8, KIF2A, KLHL6, KMT2E, LCLAT1, LCT, LMNA, LPIN2, LRRC39, LY86, LYRM1, MAFA, MAPK12, MBL2, MCPH1, MEX3B, MIA3, MLIP, MON1B, MRPL23, MSRB3, MYBPHL, MYO1D, MYOM3, NAALAD2, NCAM1, NEDD4L, NELFA, NLRP5, NPBWR1, NPY1R, NPY2R, NR1I3, NUDT10, NYAP2, OSGIN1, OXR1, PARN, PDE1B, PELI1, PEX5L, PHACTR1, PITPNC1, PITRM1, PLEC, PNOC, POSTN, PPP2R3A, PPP6R3, PRMT8, PRNP, PTBP2, PTPDC1, PTPRN2, RAB3C, RAD51, RASA3, RCHY1, RCOR3, RELT, RITA1, RNF180, RPL10, RTN2, SCLY, SCN5A, SF3A3, SGCZ, SHPRH, SIK2, SLC12A4, SLC16A10, SLC30A5, SLC38A2, SLC6A14, SMARCC2, SNPH, SNX29, SPEF2, SPHK1, SRSF7, ST14, ST3GAL1, STAMBPL1, SYN2, TAB2, TBC1D9, TCFL5, TET2, TIAM2, TMA16, TMED10, TMEM182, TMEM266, TMOD1, TNK2, TPCN1, TPM2, TRIM52, TTBK2, TTC23, TYRP1, UGT1A1, UPF2, USH2A, UTRN, VMO1, WDR5, WTAP, XRCC5, ZC3H7A, ZFPM1, ZFYVE1, ZZZ3

Column: mmc5.xlsx-Sheet1-Unnamed_16
Genes (204): ABTB1, ACSS3, ADAM12, ADAMTS20, AFAP1, ALG10B, AMOT, AMY2A, ANKRD33B, APOL6, APOOL, ARHGEF37, ARSB, ATE1, ATL2, ATP23, ATP2A2, ATRNL1, B3GNT5, BAIAP2L1, BICRAL, BLZF1, BRD1, BTBD6, C2CD5, CACNA1D, CACNB2, CCDC138, CCDC42, CCR9, CDC27, CDC42SE1, CDV3, CEP85L, CHIT1, CLASP2, CLEC4F, CNTF, COMMD2, COPS4, CRISPLD2, CTLA4, CXCR6, DCT, DDX43, DNAJB12, DNAJB8, DPT, DRD4, DYNC2LI1, EDAR, EFNA5, ELK3, EMILIN2, EPM2AIP1, EXOC4, EXOSC10, EYA2, FBXL7, FGF6, FHOD3, FOXE3, FOXO3, FUBP3, FXR1, GALNT18, GDAP1, GGNBP2, GPR176, GPR37, GTF2E1, GTF3C5, HDGFL1, HESX1, HIVEP2, HOXD13, HPGDS, IARS2, IGSF11, IGSF21, IMPDH1, IRS1, ITSN2, IZUMO3, KANK1, KCNJ2, KDM8, KIF2C, KLHL8, KMT5B, LCTL, LMNB1, LRBA, LRRC4, LYPLAL1, LYST, MAGI2, MAPK13, MBP, MCTP2, MFAP3L, MIB2, MLLT10, MON2, MRPL37, MTAP, MYC, MYO3A, MYOZ1, NADK, NCAM2, NEDD9, NEUROD6, NMBR, NOCT, NPL, NR1D2, NR4A3, NUDT14, OAT, OSTN, P2RX5, PARP10, PCED1B, PCGF3, PDE3A, PEX11A, PFDN1, PHEX, PITX2, PKIB, PLEKHB2, POGZ, POU2F1, PRDM1, PROK2, PRSS12, PSME3IP1, PTCD2, PTPA, PTPN2, PTPRO, QTMAN, RAB3GAP1, RAD51AP1, RASGRP1, RDH8, REEP3, REPS1, RNF149, RNF25, RPL10A, RRN3, RTN4, SACK1D, SCN8A, SCN9A, SFTPB, SGMS1, SIAH1, SINHCAF, SKAP2, SLC15A2, SLC16A11, SLC30A7, SLC45A2, SLC6A18, SMC1B, SNTG1, SNX33, SPHKAP, SS18, ST3GAL6, ST7, STAT3, SUN3, SYNE1, TACC1, TBCA, TCP11L1, TEX14, TIGIT, TMA7, TMED3, TMEM184B, TMEM267, TMPO, TNNI1, TPO, TPP2, TRIM72, TTC1, TTC23L, UBASH3B, UGT8, UPK1B, USP42, UTS2, VMP1, WDR59, XPO1, ZCCHC10, ZFX, ZFYVE28

Column: mmc5.xlsx-Sheet1-Unnamed_17
Genes (195): ABTB2, ACKR3, ADAMTS5, AFF2, ALK, ANAPC4, ANK2, ANKRD36, ARHGEF40, ARSJ, ATMIN, ATOH7, ATP2B1, ATXN1, BAMBI, BMF, BRD2, BTBD9, CACNA1H, CACNB4, CCDC169, CD109, CD2, CDCA4, CDCA7, CEACAM19, CEMIP2, CEP112, CER1, CHMP4B, CIAO3, CILK1, CLCA1, CLGN, CLTRN, CNTN4, COL4A3, COPS8, CRTC3, CSNK1A1, CTNNA1, CTXN2, DDAH1, DDX60, DNAJC15, DNAJC18, DRG2, DSCAM, DYNLRB1, EFNB2, ELL2, EMSY, EPS15, EXOSC9, EXPH5, EYA4, FAM114A1, FANCD2OS, FBXO21, FGF9, FILIP1L, FOXG1, FOXP1, FYB1, FYN, GAN, GDF2, GGTA1, GMDS, GMEB2, GPR3, GPR55, GTSF1, HDAC4, HEXB, HLCS, HP1BP3, HS1BP3, IGSF3, INA, INSYN2A, IRS2, ITPRID2, JAK2, JAKMIP1, KCND3, KCNJ6, KHDC4, KIF3A, KNL1, LCN6, LDLRAD4, LMO4, LRP1B, LRRC49, LYZL1, MAGT1, MANEA, MAPK14, MC4R, MDFIC, MFAP5, MID1IP1, MLLT3, MRPL42, MYCBP2, MYOM2, MYOZ2, NCK2, NEFL, NEUROG3, NMT2, NPPC, NR1I2, NRIP1, NUFIP2, OCRL, OTUD7A, P2RY1, PARP12, PCLO, PDE5A, PFN2, PFN4, PHIP, PKD2L2, PKP4, PLEKHH2, POLE, POU3F4, PPP1R21, PPP2R5A, PRDM8, PRPF40B, PSMG1, PTCHD1, PTPN21, PTPRS, PUDP, RAD51B, RASGRP3, RDX, RFX3, RGS3, RIPOR3, RNF170, RNF41, RPL11, RTN4IP1, RTP1, SCOC, SCRN1, SGK1, SGO1, SIK1, SLAIN2, SLC15A5, SLC16A9, SLC31A2, SLC46A2, SLC6A19, SMC2, SNTG2, SNX5, SPINK5, ST6GALNAC5, STAT5A, STMN2, SUPT3H, TAAR1, TACC2, TBL1XR1, TCTN2, TFB1M, TIMD4, TMCC1, TMEM106B, TNNI2, TPPP3, TPTE2, TRIML1, TTC3, TTC32, UBE3D, UMAD1, UQCR10, UXS1, VEZT, VPS13D, WDSUB1, YBX3, YEATS4, ZCCHC13, ZFYVE26, ZFYVE9

Column: mmc5.xlsx-Sheet1-Unnamed_18
Genes (203): A1BG, ACACB, ADAMTS6, ADGRL4, AFG3L2, ALKBH3, ANGEL1, ANK3, ANKRD50, AQP1, ARAP2, ARID1B, ARTN, ATN1, ATOH8, ATP6AP2, ATXN7L3B, B4GALT1, BANF2, BMP15, BRIP1, BTG1, CACNG5, CADM2, CCDC175, CCDC54, CD14, CD247, CDCA8, CDH22, CEBPA, CERKL, CERT1, CHMP6, CIMIP5, CLIC4, CLMN, CNTNAP4, CORO2B, CPQ, CRYAA, CSRP3, CTNNA3, CUL4B, CXXC4, DDC, DENND2A, DIO2, DIPK1A, DISP3, DNAJC19, DNAJC2, DSC2, DYNLRB2, EDNRA, EFR3A, EMC2, ENAH, EPS8, EXTL3, FADD, FANCF, FBXO30, FGFBP1, FLNA, FOXN2, FRMD4A, FYCO1, FZD3, GAP43, GASK1B, GDPD5, GHRHR, GMPR, GNA14, GPR39, GPSM2, GUCA1C, HDAC9, HEATR1, HEYL, HLF, HPGD, HS3ST1, ID3, IKBKB, IKBKE, INHBA, IRS4, JAKMIP2, JMJD4, KCNE1, KCNJ8, KIAA0825, KIF5B, KPNA3, KRAS, LDHB, LFNG, LMOD2, LRP2, LRRC58, LZTS1, MALRD1, MAP2K4, MAPKAPK2, MC5R, ME3, MELTF, MME, MPDZ, MSANTD1, MYCN, MYOZ3, MYRIP, NASP, NCKAP1L, NEGR1, NFAT5, NMUR1, NPTX2, NR3C1, NRSN1, NTAQ1, NUP133, OTX1, P4HA2, PARP8, PCYOX1, PDE7A, PGBD5, PHLPP1, PKHD1, PLA1A, PLEKHM1, POLR2K, POU4F1, PPP6C, PRICKLE2, PRPSAP1, PTPN3, PTPRB, PTRH2, RAD1, RALBP1, RASIP1, REEP2, RGS6, RNF182, RNFT1, RPL14, RTL9, RTTN, RUNX1, SCRN3, SCUBE2, SGPP1, SH2D1A, SIL1, SLC16A12, SLC16A14, SLC17A5, SLC35F5, SLC4A7, SLC6A6, SMC3, SNX13, SNX7, SPICE1, SPIRE1, STAT6, STAU1, STXBP5, SUSD1, TAB1, TAF1D, TBX1, TDO2, TGFB2, TIMM22, TMCC3, TMEM161B, TMEM47, TMEM65, TMSB4X, TNP1, TPRA1, TRAF5, TRIO, TTC33, UBE2E3, UNC13B, USP11, VAMP3, VGLL4, VPS26C, VPS36, YES1, ZBED4, ZCCHC24, ZGPAT, ZHX3, ZNF568

Column: mmc5.xlsx-Sheet1-Unnamed_19
Genes (202): ACTR1A, ADAMTS8, AFTPH, AICDA, ALKBH5, ANGPTL1, ANKIB1, ANKRD50, AQP11, ARHGAP22, ARID2, ARVCF, ATP10A, ATP10D, ATXN2, AURKC, BAG2, BANK1, BMP2, BRPF3, BTG2, CACNG6, CADPS2, CARTPT, CCDC181, CCDC6, CD180, CDC40, CDCP1, CDH6, CEBPD, CERS3, CHN1, CLIC5, CLMP, COL11A1, COL9A1, CP, CRYAB, CTNNB1, CTNNBIP1, CUL5, CYB561, DDHD1, DEPDC7, DIP2C, DNAJC5B, DOCK1, DSC3, DSEL, DYRK1A, EDRF1, EML1, ENKD1, EPS8L3, EXT1, EYS, FAM124B, FAM78B, FAP, FBXO32, FGFBP2, FLNC, FOXO1, FRS2, FZD1, G2E3, GAPDH, GEMIN2, GIPC2, GNAL, GNAO1, GPR52, GRAMD1B, GUCD1, GULP1, HDLBP, HEG1, HGD, HLX, HS3ST3A1, HSD3B1, IER5L, IL10, IL18RAP, INO80C, IRX1, JARID2, JPT1, KCNJ16, KCNK10, KIFAP3, KRABD3, KRT6A, LDHD, LGSN, LMOD3, LRRC18, LRRCC1, MAB21L2, MANSC4, MAP3K4, MAP6, MAPRE2, MCF2L, MEAF6, MGP, MINAR2, MMP1, MPHOSPH6, MSANTD4, MYH2, MYPN, NAA20, NAV3, NCKAP5, NEK7, NFATC3, NMUR2, NR1H3, NR3C2, NSL1, NUP155, OLAH, PABPC1, PAX1, PCYT1B, PDGFC, PGGT1B, PGM2, PID1, PKIA, PLEKHM3, PLPP1, POLR3F, PRKAA1, PRR16, PTCHD3, PTPRC, PTPRR, PTX3, RAD51B, RAP1GAP, RASL11B, REV1, RGL1, RNF145, RNF185, RNGTT, RPL19, RUBCNL, RUNX3, RXYLT1, SCYL1, SDHD, SERP2, SGPP2, SH3BGR, SIM2, SIRAL2, SLC17A9, SLC18A1, SLC38A4, SLC44A3, SLC5A10, SLC7A10, SMN1, SNX14, SOCS1, SSTR4, STAU2, STEAP4, STYK1, SUSD3, TACR3, TAF7, TAFA1, TBX15, TDP1, TGFB3, TIMP3, TMEM108, TMEM169, TMEM74, TMTC1, TNRC18, TRAK1, TRMT5, TTC39A, TTC39C, TUT7, UBE2L6, UNC79, USP13, VANGL1, VSNL1, WDR17, WEE1, YIF1B, ZBTB1, ZHX2, ZMAT4

Column: mmc5.xlsx-Sheet1-Unnamed_20
Genes (195): A4GALT, ACTR3B, ADAMTS9, ADGRG2, AGA, ALOX5, ANKDD1A, ANKRD55, ANO2, AQP9, ARHGAP28, ARID5A, ASAP1, ATP10B, ATP11B, AUH, BANP, BMP5, BTBD8, BTLA, CACYBP, CALB1, CAT, CCDC3, CCDC68, CCN4, CDC42SE2, CDCP2, CDH8, CELF1, CERS4, CHRAC1, CLIC6, CLSPN, COL14A1, COLEC12, CPA1, CTNND2, CUBN, CWC25, CYB5R3, DDI1, DESI2, DIRAS1, DNER, DOCK9, DST, DSTN, DYSF, EFCAB7, EML6, ENO4, ERBIN, EYA3, F2, FASLG, FBXO33, FGG, FLRT3, FOXO6, FUNDC1, FZD5, G6PC2, GAS1, GEN1, GIT1, GNAS, GNB1L, GRAMD1C, GUCY1A1, GYPC, HELLS, HIC2, HMCN1, HMGN3, HS3ST3B1, HSDL1, IL12A, IL1R1, INO80D, IRX2, JAZF1, KAT6B, KATNAL1, KCNK2, KCNS3, KIRREL3, KRIT1, LECT2, LHPP, LRRC32, LRRIQ3, MACF1, MAP3K13, MAPT, MAST2, MCIDAS, MECOM, METTL21A, MICAL2, MMP13, MPRIP, MTBP, MTG2, MYH3, NAF1, NALF1, NCAPG, NENF, NHSL1, NNMT, NR4A1, NRCAM, NUCLEOLIN, NUDT12, NXNL2, OVCH2, PABPC1, PAX2, PDCD10, PDGFRL, PGM5, PGR, PIK3CG, PKIG, PLIN2, PLPP3, POMT1, PRKACB, PRR5, PTEN, PUDP, PURB, RAB11FIP4, RAF1, RAP1GDS1, RASSF10, RFC3, RGMA, RMDN2, RNF186, RNLS, RPL27A, RPTOR, RUNDC3B, RUSC2, SCYL3, SDR16C5, SERPINA11, SGSM3, SH3BGRL, SIPA1L1, SLC1A1, SLC1A7, SLC38A6, SLC5A3, SLC66A3, SLC6A1, SLC7A11, SMOC2, SNX2, SOCS3, SSX2IP, STC2, STK11IP, SUSD2, SVEP1, TAF2, TAFA3, TANC2, TBX18, TEX2, TGFBI, TIMP4, TMEM114, TMEM17, TMEM80, TMX1, TNFRSF8, TNS1, TPT1, TTC6, TTLL11, UBE2U, UNC93A, USP2, VAV3, VPS13C, VSX2, WDR76, YIPF7, ZBTB21, ZDHHC1, ZMAT5, ZNF106
